Gene lists read by software from the paper's tables and supplementary files (Rummagene). Names were converted to human gene symbols, whatever the organism studied; row order is not kept.

Genes (559): ALX3, ARGFX, ARNT2, ASCL1, ATF2, ATF3, ATF4, ATF6, ATF7, ATOH7, BACH1, BACH2, BARHL1, BARHL2, BARX1, BARX2, BATF, BATF3, BCL6, BCL6B, BHLHE22, BHLHE23, BHLHE40, BHLHE41, BSX, CDX1, CDX2, CDX4, CEBPA, CEBPB, CEBPD, CEBPE, CEBPG, CENPB, CLOCK, CREB1, CREB3, CREB3L1, CREB3L4, CREM, CTCF, CTCFL, CUX1, CUX2, DBP, DLX5, DLX6, DMRT3, DMRTA2, DMRTC2, DPRX, DRGX, DUX4, DUXA, E2F1, E2F2, E2F3, E2F4, E2F6, E2F7, E2F8, EBF1, EBF3, EGR1, EGR2, EGR3, EGR4, EHF, ELF1, ELF2, ELF3, ELF4, ELF5, ELK1, ELK3, ELK4, EMX1, EMX2, EN1, EN2, EOMES, ERF, ERG, ESR1, ESR2, ESRRA, ESRRB, ESX1, ETS1, ETS2, ETV1, ETV2, ETV3, ETV4, ETV5, ETV6, EVX1, EVX2, FERD3L, FEV, FIGLA, FLI1, FOS, FOSL1, FOSL2, FOXA1, FOXA2, FOXA3, FOXB1, FOXC1, FOXC2, FOXD1, FOXD2, FOXE1, FOXF2, FOXG1, FOXH1, FOXI1, FOXK1, FOXK2, FOXL1, FOXN3, FOXO3, FOXO4, FOXO6, FOXP1, FOXP2, FOXP3, GABPA, GATA1, GATA2, GATA3, GATA4, GATA5, GATA6, GBX1, GBX2, GCM1, GCM2, GFI1, GLI2, GLI3, GLIS1, GLIS2, GLIS3, GMEB2, GRHL1, GRHL2, GSC, GSC2, GSX1, GSX2, HAND2, HES1, HES2, HES5, HES6, HES7, HESX1, HEY1, HEY2, HIC2, HIF1A, HINFP, HLF, HLTF, HMBOX1, HNF1A, HNF1B, HNF4A, HNF4G, HOXA1, HOXA10, HOXA13, HOXA2, HOXA4, HOXA5, HOXA6, HOXA7, HOXA9, HOXB13, HOXB2, HOXB3, HOXB4, HOXB5, HOXB6, HOXB7, HOXB8, HOXB9, HOXC10, HOXC11, HOXC12, HOXC13, HOXC4, HOXC8, HOXC9, HOXD10, HOXD11, HOXD12, HOXD13, HOXD3, HOXD4, HOXD8, HOXD9, HSF1, HSF2, HSF4, IKZF1, INSM1, IRF1, IRF2, IRF3, IRF4, IRF5, IRF6, IRF7, IRF8, IRF9, ISL2, ISX, JDP2, JUN, JUNB, JUND, KLF10, KLF11, KLF13, KLF14, KLF15, KLF16, KLF17, KLF2, KLF3, KLF4, KLF5, KLF6, KLF9, LBX1, LBX2, LEF1, LHX1, LHX2, LHX5, LHX6, LHX9, LIN54, LMX1A, LMX1B, MAF, MAFA, MAFF, MAFG, MAFK, MAX, MAZ, MEF2A, MEF2B, MEF2C, MEF2D, MEIS1, MEIS2, MEIS3, MEOX1, MEOX2, MGA, MITF, MIXL1, MLX, MLXIPL, MNT, MNX1, MSANTD3, MSC, MSGN1, MSX1, MSX2, MTF1, MXI1, MYB, MYBL1, MYBL2, MYC, MYCN, MYF5, MYF6, MYOD1, MYOG, MZF1, NEUROD1, NEUROD2, NEUROG1, NEUROG2, NFAT5, NFATC1, NFATC2, NFATC3, NFATC4, NFE2, NFE2L1, NFIA, NFIB, NFIC, NFIL3, NFIX, NFKB1, NFKB2, NFYA, NFYB, NFYC, NHLH1, NHLH2, NKX2-2, NKX2-3, NKX2-5, NKX2-8, NKX6-1, NKX6-2, NKX6-3, NOTO, NR1D1, NR1D2, NR1H4, NR1I2, NR1I3, NR2C1, NR2C2, NR2F1, NR2F2, NR3C1, NR3C2, NR4A1, NR4A2, NR5A1, NR6A1, NRF1, NRL, OLIG1, OLIG2, OLIG3, ONECUT1, ONECUT2, ONECUT3, OSR1, OSR2, OTX1, OTX2, OVOL1, OVOL2, PAX1, PAX3, PAX4, PAX5, PAX6, PAX7, PAX9, PBX1, PBX2, PBX3, PDX1, PHOX2A, PHOX2B, PITX1, PITX2, PITX3, PKNOX1, PKNOX2, PLAG1, PLAGL2, POU1F1, POU2F1, POU2F2, POU2F3, POU3F1, POU3F2, POU3F3, POU3F4, POU4F1, POU4F2, POU4F3, POU5F1, POU5F1B, POU6F1, POU6F2, PPARD, PPARG, PRDM1, PRDM4, PROP1, PROX1, PRRX1, PRRX2, RARA, RAX, RAX2, RBPJ, REL, RELA, RELB, REST, RFX1, RFX2, RFX3, RFX4, RFX5, RFX7, RHOXF1, RORA, RORB, RORC, RREB1, RUNX1, RUNX2, RUNX3, RXRB, RXRG, SCRT1, SCRT2, SHOX, SIX1, SIX2, SMAD3, SMAD5, SNAI1, SNAI2, SNAI3, SOHLH2, SOX10, SOX12, SOX13, SOX14, SOX15, SOX18, SOX2, SOX21, SOX4, SOX8, SOX9, SP1, SP2, SP3, SP4, SP8, SP9, SPDEF, SPI1, SPIB, SPIC, SREBF1, SREBF2, SRF, SRY, STAT1, STAT3, TBP, TBR1, TBX1, TBX15, TBX18, TBX19, TBX2, TBX20, TBX21, TBX3, TBX4, TBX5, TBX6, TBXT, TCF3, TCF4, TCF7, TCF7L1, TCF7L2, TCFL5, TEAD1, TEAD2, TEAD3, TEAD4, TEF, TFAP2A, TFAP2B, TFAP2C, TFAP2E, TFAP4, TFCP2, TFDP1, TFE3, TFEB, TFEC, TGIF1, TGIF2, TGIF2LX, TGIF2LY, THAP1, THAP11, THRB, TLX2, TP53, TP63, TP73, TWIST1, UNCX, USF1, USF2, VAX1, VAX2, VDR, VENTX, VEZF1, VSX1, VSX2, XBP1, YY1, YY2, ZBED1, ZBTB12, ZBTB14, ZBTB18, ZBTB26, ZBTB32, ZBTB33, ZBTB6, ZBTB7A, ZBTB7B, ZBTB7C, ZEB1, ZFP42, ZFP57, ZIC1, ZIC3, ZIC4, ZIC5, ZKSCAN1, ZKSCAN5, ZNF135, ZNF136, ZNF140, ZNF143, ZNF148, ZNF16, ZNF24, ZNF263, ZNF274, ZNF282, ZNF317, ZNF341, ZNF354C, ZNF382, ZNF384, ZNF410, ZNF449, ZNF460, ZNF528, ZNF652, ZNF682, ZNF684, ZNF740, ZNF75D, ZSCAN29, ZSCAN4
Column: 41593_2023_1452_MOESM14_ESM.tsv--motif_name
Caption: activity. To test this hypothesis, we analyzed the snATAC-seq data using ChromVAR (Supplementary Dataset **12**)  ChromVar analysis results

Genes (78): ARNT2, CTCF, CUX2, DMRTC2, E2F7, ELK3, ESR1, GATA2, GCM2, GFI1, GLIS2, GRHL2, HINFP, HOXD10, HSF2, INSM1, IRF8, MAFG, MEF2D, MEIS3, MTF1, NFIA, NFIL3, NFKB2, NHLH2, NKX2-3, NR1I2, NR3C1, NRF1, OVOL2, PAX1, PBX3, PDX1, PHOX2A, PITX3, PLAG1, POU3F1, POU4F1, PRDM1, PRDM4, PROX1, REST, RFX2, RREB1, RUNX1, SCRT1, SMAD3, SOX8, SP3, SRF, TBP, TBX19, TBX21, TEAD4, TFAP2B, THAP11, TP73, VEZF1, YY1, ZBED1, ZBTB32, ZBTB6, ZBTB7B, ZFP57, ZNF135, ZNF136, ZNF140, ZNF143, ZNF16, ZNF274, ZNF282, ZNF354C, ZNF382, ZNF384, ZNF449, ZNF652, ZNF682, ZSCAN4
Column: 41593_2023_1452_MOESM14_ESM.tsv--central_motif
Caption: activity. To test this hypothesis, we analyzed the snATAC-seq data using ChromVAR (Supplementary Dataset **12**)  ChromVar analysis results

Paper: PMC10620093
